Paper: PMC7169762
Source: Rummagene, which extracts columns of genes from supplementary tables. Genes are given as human symbols even where the study used another organism, and not in the table's order.

Column: WRNA-9-e1498-s003.xlsx-Virus-linked_RBPs-ensembl_id_representative
Genes (470): AATF ABCE1 ADAR ADARB1 ADK AFF4 AFP AGO1 AGO2 AIMP1 AKAP8 ALDOA ALDOC ALYREF ANKRD17 ANP32A ANXA2 APEH APEX1 APOB APOBEC3B APOBEC3C APOBEC3F ARF1 ARHGEF1 ARHGEF2 ASS1 ATP1A1 ATP2A2 ATP5F1A ATP5F1B BRD2 BST2 BTF3 C1orf35 C4BPA CACTIN CADM1 CALR CAND1 CANX CAPRIN1 CAST CAT CCDC86 CCT2 CD44 CDC42EP4 CDK13 CDKN2A CFL1 CGN CHGA CHMP4B CKAP4 CLTC CNN2 COPB1 CORO1A CPEB3 CPLX2 CPNE3 CPSF4 CPSF6 CRKL CRYAB CS CSDE1 CSTB CTNNA1 CTTN DBNL DBT DCD DCLRE1C DCN DCTN2 DDX1 DDX17 DDX21 DDX39B DDX3X DDX41 DDX5 DDX56 DDX6 DEK DHCR7 DHX33 DHX36 DHX9 DIAPH1 DLD DNAJA1 DROSHA DSP DST DUT DYNC1H1 DYNC1I2 DYNC1LI1 EBNA1BP2 EBP EEF1A1 EEF2 EIF2AK2 EIF2D EIF3A EIF3B EIF3D EIF3E EIF3G EIF3L EIF4A1 EIF4A2 EIF4B EIF4E EIF4G1 EIF4G2 EIF4G3 EIF4H EIF5 EIF5A EIF5B ELAVL1 ENO1 EPRS1 ETF1 EZR F11R FASN FAU FBL FBN1 FDPS FEN1 FKBP1A FKBP4 FLNB FMR1 FN1 FUS G3BP1 G3BP2 GDI2 GNE GP2 GRB2 GRN GSTP1 GTF2F1 GTPBP1 HDAC2 HDGF HERC5 HLTF HMGA1 HMGB1 HMGB2 HMGB3 HMGN2 HNRNPA1 HNRNPA2B1 HNRNPC HNRNPK HNRNPUL1 HSP90AA1 HSP90AB1 HSPA1A HSPA1B HSPA5 HSPA8 HSPA9 HSPB1 HSPD1 HTATSF1 HUWE1 IDH1 IDH2 IFI16 IFIT2 IFIT5 IGF2BP1 IGF2BP2 IGF2BP3 ILF2 ILF3 IPO5 JUN KHDRBS1 KHSRP KPNA2 KPNB1 KRT18 LARP1 LBR LDHA LEPR LGALS1 LGALS3 LIN28B LMNA LRP1 LSM1 LSM14A LTA4H MAP2 MAP4 MAPT MATR3 MAZ MCAT MECP2 MGST1 MKI67 MOV10 MSI1 MSN MTDH MTHFD1 MYH9 MYO18A NCBP3 NDRG1 NDRG2 NELFE NFX1 NKAP NKRF NME1 NOC2L NONO NPM1 NQO1 NSF NUCKS1 NUCLEOLIN NUDT21 NUP42 NXF1 OASL P2RX7 P4HB PA2G4 PABPC1 PABPN1 PARK7 PARP1 PATZ1 PAWR PC PCBP1 PCBP2 PCSK9 PDAP1 PDCD6IP PDIA3 PEBP1 PEG10 PFN1 PGRMC1 PKM PKN2 PLA2G1B PNPT1 POLR2A POLR2B POLRMT POU5F1 PPIA PPIB PPID PPIE PRDX1 PRKDC PRKRA PRMT1 PSIP1 PSMA4 PSMB1 PSMC1 PSMC2 PSMD4 PSPC1 PTBP1 PTPN1 PTPN12 PURA QKI RACK1 RAN RANBP2 RBM14 RBM15 RBM15B RBM3 RC3H1 RC3H2 RIDA ROCK2 ROR2 RPGR RPL10 RPL10A RPL11 RPL12 RPL13 RPL13A RPL14 RPL15 RPL17 RPL18 RPL18A RPL19 RPL21 RPL22 RPL23 RPL23A RPL24 RPL26 RPL27 RPL27A RPL28 RPL29 RPL3 RPL30 RPL31 RPL32 RPL35 RPL35A RPL36 RPL36A RPL37 RPL37A RPL38 RPL4 RPL5 RPL6 RPL7 RPL7A RPL8 RPLP0 RPLP2 RPS10 RPS11 RPS12 RPS13 RPS14 RPS15 RPS15A RPS16 RPS17 RPS18 RPS19 RPS2 RPS20 RPS21 RPS23 RPS24 RPS25 RPS26 RPS27 RPS27A RPS28 RPS3 RPS3A RPS4X RPS5 RPS6 RPS7 RPS8 RPS9 RPSA RRP1B RTCA RTN4 RTRAF S100A4 S100A9 SAMSN1 SARS1 SART1 SBDS SEC31A SEC61A1 SF1 SF3B2 SFPQ SHFL SLC16A3 SLC25A5 SLC3A2 SND1 SNRNP70 SNRPF SNW1 SON SPEN SPTAN1 SRP14 SRPK1 SRPK2 SRSF1 SRSF2 SRSF3 SRSF6 SSB SSRP1 STAU1 STK10 STRAP STX7 STXBP1 SUMO1 SUMO2 SUPT5H SUPT6H SYNCRIP TAGLN TARDBP TARS1 TCERG1 TCP1 TECR TES TFAM TFRC TIA1 TIAL1 TKT TLN1 TNPO1 TOP1 TOP2A TPR TRAP1 TRIM25 TRIM28 TRIM56 TUT4 TXN TXNDC5 U2AF2 UBC UBE2I UBE2L3 UBE2N UBQLN1 UNK UPF1 VCP VIM XPO5 XRCC5 XRCC6 XRN1 XRN2 YAP1 YBX1 YTHDC2 YTHDF2 YWHAB YWHAE ZC3H7B ZC3H8 ZC3HAV1 ZFP36 ZFP36L1 ZFP36L2 ZYX

Column: WRNA-9-e1498-s003.xlsx-Virus-linked_RBPs-ensembl_id_all
Genes (458): ABCE1 ADAR ADARB1 ADK AFF4 AFP AGO1 AGO2 AIMP1 AKAP8 ALDOA ALDOC ALYREF ANKRD17 ANP32A ANXA2 APEH APEX1 APOB APOBEC3B APOBEC3C APOBEC3F ARF1 ARHGEF1 ARHGEF2 ASS1 ATP1A1 ATP2A2 ATP5F1A ATP5F1B BRD2 BST2 BTF3 C1orf35 C4BPA CACTIN CADM1 CALR CAND1 CANX CAPRIN1 CAST CAT CCDC86 CCT2 CD44 CDC42EP4 CDK13 CDKN2A CFL1 CGN CHGA CHMP4B CKAP4 CLTC CNN2 COPB1 CORO1A CPEB3 CPLX2 CPNE3 CPSF4 CPSF6 CRKL CRYAB CS CSDE1 CSTB CTNNA1 CTTN DBNL DBT DCD DCLRE1C DCN DCTN2 DDX1 DDX17 DDX21 DDX3X DDX41 DDX5 DDX56 DDX6 DEK DHCR7 DHX33 DHX9 DIAPH1 DLD DNAJA1 DROSHA DSP DST DUT DYNC1H1 DYNC1I2 DYNC1LI1 EBNA1BP2 EBP EEF1A1 EEF2 EIF2AK2 EIF2D EIF3A EIF3B EIF3D EIF3E EIF3G EIF3L EIF4A1 EIF4A2 EIF4B EIF4E EIF4G1 EIF4G2 EIF4G3 EIF4H EIF5 EIF5A EIF5B ELAVL1 ENO1 EPRS1 ETF1 EZR F11R FASN FAU FBN1 FDPS FEN1 FKBP1A FKBP4 FLNB FMR1 FN1 FUS G3BP1 G3BP2 GDI2 GNE GP2 GRB2 GRN GSTP1 GTF2F1 GTPBP1 HDAC2 HDGF HERC5 HLTF HMGA1 HMGB1 HMGB2 HMGB3 HMGN2 HNRNPA1 HNRNPA2B1 HNRNPC HNRNPK HNRNPUL1 HSP90AA1 HSP90AB1 HSPA5 HSPA8 HSPA9 HSPB1 HSPD1 HTATSF1 HUWE1 IDH1 IDH2 IFI16 IFIT2 IFIT5 IGF2BP1 IGF2BP2 IGF2BP3 ILF2 ILF3 IPO5 JUN KHDRBS1 KHSRP KPNA2 KPNB1 KRT18 LARP1 LBR LDHA LEPR LGALS1 LGALS3 LIN28B LMNA LRP1 LSM1 LTA4H MAP2 MAP4 MAPT MAZ MCAT MECP2 MGST1 MKI67 MOV10 MSI1 MSN MTDH MTHFD1 MYH9 MYO18A NCBP3 NDRG1 NDRG2 NELFE NFX1 NKAP NKRF NME1 NOC2L NONO NPM1 NQO1 NSF NUCKS1 NUCLEOLIN NUDT21 NUP42 NXF1 OASL P2RX7 P4HB PA2G4 PABPC1 PABPN1 PARK7 PARP1 PATZ1 PAWR PC PCBP1 PCBP2 PCSK9 PDAP1 PDCD6IP PDIA3 PEBP1 PEG10 PFN1 PGRMC1 PKM PKN2 PLA2G1B PNPT1 POLR2A POLR2B POLRMT POU5F1 PPIA PPIB PPID PPIE PRDX1 PRKDC PRKRA PRMT1 PSIP1 PSMA4 PSMB1 PSMC1 PSMC2 PSMD4 PSPC1 PTBP1 PTPN1 PTPN12 PURA QKI RACK1 RAN RANBP2 RBM14 RBM15 RBM15B RBM3 RC3H1 RC3H2 RIDA ROCK2 ROR2 RPGR RPL10 RPL10A RPL11 RPL12 RPL13 RPL13A RPL14 RPL15 RPL17 RPL18 RPL18A RPL19 RPL21 RPL22 RPL23 RPL23A RPL24 RPL26 RPL27 RPL27A RPL28 RPL29 RPL3 RPL30 RPL31 RPL32 RPL35 RPL35A RPL36 RPL36A RPL37 RPL37A RPL38 RPL4 RPL5 RPL6 RPL7 RPL8 RPLP0 RPLP2 RPS10 RPS11 RPS12 RPS13 RPS14 RPS15 RPS15A RPS16 RPS19 RPS2 RPS20 RPS21 RPS23 RPS24 RPS26 RPS27 RPS27A RPS28 RPS3 RPS3A RPS4X RPS5 RPS6 RPS7 RPS8 RPS9 RPSA RRP1B RTCA RTN4 RTRAF S100A4 S100A9 SAMSN1 SARS1 SART1 SBDS SEC31A SEC61A1 SF1 SF3B2 SFPQ SHFL SLC16A3 SLC25A5 SLC3A2 SND1 SNRNP70 SNRPF SNW1 SON SPEN SPTAN1 SRP14 SRPK1 SRPK2 SRSF1 SRSF2 SRSF3 SRSF6 SSB SSRP1 STAU1 STK10 STRAP STX7 STXBP1 SUMO1 SUMO2 SUPT5H SUPT6H SYNCRIP TAGLN TARDBP TARS1 TCERG1 TCP1 TECR TES TFAM TFRC TIA1 TIAL1 TKT TLN1 TNPO1 TOP1 TOP2A TPR TRAP1 TRIM25 TRIM28 TRIM56 TUT4 TXN TXNDC5 U2AF2 UBC UBE2I UBE2L3 UBE2N UBQLN1 UNK UPF1 VCP VIM XPO5 XRCC5 XRCC6 XRN1 XRN2 YAP1 YBX1 YTHDC2 YTHDF2 YWHAB YWHAE ZC3H7B ZC3H8 ZC3HAV1 ZFP36 ZFP36L1 ZFP36L2 ZYX

Column: WRNA-9-e1498-s003.xlsx-Virus-linked_RBPs-symbol
Genes (470): AATF ABCE1 ADAR ADARB1 ADK AFF4 AFP AGO1 AGO2 AIMP1 AKAP8 ALDOA ALDOC ALYREF ANKRD17 ANP32A ANXA2 APEH APEX1 APOB APOBEC3B APOBEC3C APOBEC3F ARF1 ARHGEF1 ARHGEF2 ASS1 ATP1A1 ATP2A2 ATP5F1A ATP5F1B BRD2 BST2 BTF3 C1orf35 C4BPA CACTIN CADM1 CALR CAND1 CANX CAPRIN1 CAST CAT CCDC86 CCT2 CD44 CDC42EP4 CDK13 CDKN2A CFL1 CGN CHGA CHMP4B CKAP4 CLTC CNN2 COPB1 CORO1A CPEB3 CPLX2 CPNE3 CPSF4 CPSF6 CRKL CRYAB CS CSDE1 CSTB CTNNA1 CTTN DBNL DBT DCD DCLRE1C DCN DCTN2 DDX1 DDX17 DDX21 DDX39B DDX3X DDX41 DDX5 DDX56 DDX6 DEK DHCR7 DHX33 DHX36 DHX9 DIAPH1 DLD DNAJA1 DROSHA DSP DST DUT DYNC1H1 DYNC1I2 DYNC1LI1 EBNA1BP2 EBP EEF1A1 EEF2 EIF2AK2 EIF2D EIF3A EIF3B EIF3D EIF3E EIF3G EIF3L EIF4A1 EIF4A2 EIF4B EIF4E EIF4G1 EIF4G2 EIF4G3 EIF4H EIF5 EIF5A EIF5B ELAVL1 ENO1 EPRS1 ETF1 EZR F11R FASN FAU FBL FBN1 FDPS FEN1 FKBP1A FKBP4 FLNB FMR1 FN1 FUS G3BP1 G3BP2 GDI2 GNE GP2 GRB2 GRN GSTP1 GTF2F1 GTPBP1 HDAC2 HDGF HERC5 HLA-A HLTF HMGA1 HMGB1 HMGB2 HMGB3 HMGN2 HNRNPA1 HNRNPA2B1 HNRNPC HNRNPK HNRNPUL1 HSP90AA1 HSP90AB1 HSPA1A HSPA1B HSPA5 HSPA8 HSPA9 HSPB1 HSPD1 HTATSF1 HUWE1 IDH1 IDH2 IFI16 IFIT2 IFIT5 IGF2BP1 IGF2BP2 IGF2BP3 ILF2 ILF3 IPO5 JUN KHDRBS1 KHSRP KPNA2 KPNB1 KRT18 LARP1 LBR LDHA LEPR LGALS1 LGALS3 LIN28B LMNA LRP1 LSM1 LSM14A LTA4H MAP2 MAP4 MAPT MATR3 MAZ MCAT MDC1 MECP2 MGST1 MKI67 MOV10 MSI1 MSN MTDH MTHFD1 MYH9 MYO18A NCBP3 NDRG1 NDRG2 NELFE NFX1 NKAP NKRF NME1 NOC2L NONO NPM1 NQO1 NSF NUCKS1 NUCLEOLIN NUDT21 NUP42 NXF1 OASL P2RX7 P4HB PA2G4 PABPC1 PABPN1 PARK7 PARP1 PATZ1 PAWR PC PCBP1 PCBP2 PCSK9 PDAP1 PDCD6IP PDIA3 PEBP1 PEG10 PFN1 PGRMC1 PKM PKN2 PLA2G1B PNPT1 POLR2A POLR2B POLRMT POU5F1 PPIA PPIB PPID PPIE PRDX1 PRKDC PRKRA PRMT1 PSIP1 PSMA4 PSMB1 PSMC1 PSMC2 PSMD4 PSPC1 PTBP1 PTPN1 PTPN12 PURA QKI RACK1 RAN RANBP2 RBM14 RBM15 RBM15B RBM3 RC3H1 RC3H2 RIDA ROCK2 ROR2 RPGR RPL10 RPL10A RPL11 RPL12 RPL13 RPL13A RPL14 RPL15 RPL17 RPL18 RPL18A RPL19 RPL21 RPL22 RPL23 RPL23A RPL24 RPL26 RPL27 RPL27A RPL28 RPL29 RPL3 RPL30 RPL31 RPL32 RPL35 RPL35A RPL36 RPL36A RPL37 RPL37A RPL38 RPL4 RPL5 RPL6 RPL7 RPL7A RPL8 RPLP0 RPLP2 RPS10 RPS11 RPS12 RPS13 RPS14 RPS15 RPS15A RPS16 RPS17 RPS18 RPS19 RPS2 RPS20 RPS21 RPS23 RPS24 RPS25 RPS27 RPS27A RPS28 RPS3 RPS3A RPS4X RPS5 RPS6 RPS7 RPS8 RPS9 RPSA RRP1B RTCA RTN4 RTRAF S100A4 S100A9 SAMSN1 SART1 SBDS SEC31A SEC61A1 SF1 SF3B2 SFPQ SHFL SLC16A3 SLC25A5 SLC3A2 SND1 SNRNP70 SNRPF SNW1 SON SPEN SPTAN1 SRP14 SRPK1 SRPK2 SRSF1 SRSF2 SRSF3 SRSF6 SSB SSRP1 STAU1 STK10 STRAP STX7 STXBP1 SUMO1 SUMO2 SUPT5H SUPT6H SYNCRIP TAGLN TARDBP TARS1 TCERG1 TCP1 TECR TES TFAM TFRC TIA1 TIAL1 TKT TLN1 TNPO1 TOP1 TOP2A TPR TRAP1 TRIM25 TRIM28 TRIM56 TUT4 TXN TXNDC5 U2AF2 UBC UBE2I UBE2L3 UBE2N UBQLN1 UNK UPF1 VCP VIM XPO5 XRCC5 XRCC6 XRN1 XRN2 YAP1 YBX1 YTHDC2 YTHDF2 YWHAB YWHAE ZC3H7B ZC3H8 ZC3HAV1 ZFP36 ZFP36L1 ZFP36L2 ZYX
